Gene lists read by software from the paper's tables and supplementary files (Rummagene). Names were converted to human gene symbols, whatever the organism studied; row order is not kept.

Genes (774): A1BG, A1CF, A2M, A2ML1, A3GALT2, A4GNT, AAAS, AACS, AADAC, AADACL2, AADACL3, AADACL4, AADAT, AAGAB, AAK1, AAMDC, AAMP, AAR2, AARD, AARS1, AARS2, AARSD1, AASDH, AASDHPPT, AASS, AATF, ABAT, ABCA1, ABCA10, ABCA12, ABCA13, ABCA2, ABCA5, ABCA6, ABCA7, ABCA9, ABCB1, ABCB10, ABCB4, ABCB5, ABCB6, ABCB8, ABCC1, ABCC10, ABCC12, ABCC2, ABCC4, ABCC5, ABCC6, ABCC8, ABCC9, ABCD2, ABCD3, ABCD4, ABCE1, ABCF1, ABCF2, ABCF3, ABCG1, ABCG4, ABCG5, ABCG8, ABHD1, ABHD10, ABHD11, ABHD12, ABHD12B, ABHD13, ABHD14A, ABHD14B, ABHD15, ABHD16A, ABHD17A, ABHD17B, ABHD17C, ABHD18, ABHD2, ABHD3, ABHD4, ABHD5, ABI3BP, ABITRAM, ABL1, ABL2, ABLIM1, ABLIM2, ABLIM3, ABO, ABR, ABRA, ABRACL, ABRAXAS1, ABRAXAS2, ABT1, ABTB1, ABTB2, ACAA1, ACAA2, ACACB, ACAD10, ACAD11, ACAD8, ACAD9, ACADM, ACADS, ACADSB, ACADVL, ACAN, ACAP1, ACAP2, ACAP3, ACAT1, ACAT2, ACBD3, ACBD4, ACBD5, ACBD6, ACE, ACER3, ACHE, ACIN1, ACKR1, ACKR2, ACKR3, ACKR4, ACLY, ACMSD, ACOT11, ACOT12, ACOT2, ACOT4, ACOT6, ACOT7, ACOT8, ACOX1, ACOX2, ACOX3, ACOXL, ACP1, ACP2, ACP3, ACP7, ACR, ACRBP, ACRV1, ACSBG1, ACSBG2, ACSF2, ACSF3, ACSL1, ACSL3, ACSL6, ACSM1, ACSM2A, ACSM2B, ACSM3, ACSM5, ACSM6, ACSS2, ACSS3, ACTBL2, ACTC1, ACTG1, ACTG2, ACTL6A, ACTL6B, ACTL7A, ACTL7B, ACTL8, ACTL9, ACTN1, ACTN2, ACTN3, ACTR10, ACTR1A, ACTR1B, ACTR2, ACTR3, ACTR3B, ACTR3C, ACTR5, ACTR6, ACTR8, ACTRT2, ACTRT3, ACVR1, ACVR1B, ACVR1C, ACVR2A, ACY1, ACY3, ACYP1, ACYP2, ADA, ADA2, ADAD1, ADAD2, ADAM10, ADAM11, ADAM12, ADAM17, ADAM18, ADAM19, ADAM2, ADAM20, ADAM22, ADAM23, ADAM28, ADAM29, ADAM32, ADAM7, ADAM8, ADAM9, ADAMDEC1, ADAMTS1, ADAMTS10, ADAMTS12, ADAMTS13, ADAMTS14, ADAMTS15, ADAMTS17, ADAMTS18, ADAMTS19, ADAMTS2, ADAMTS20, ADAMTS3, ADAMTS4, ADAMTS5, ADAMTS6, ADAMTS7, ADAMTS8, ADAMTS9, ADAMTSL1, ADAMTSL2, ADAP2, ADAR, ADARB1, ADARB2, ADCK1, ADCK2, ADCK5, ADCY1, ADCY10, ADCY4, ADCY5, ADCY7, ADCY8, ADCY9, ADCYAP1, ADCYAP1R1, ADD1, ADD2, ADD3, ADGB, ADGRA1, ADGRA2, ADGRA3, ADGRB1, ADGRB2, ADGRB3, ADGRD1, ADGRD2, ADGRE1, ADGRE2, ADGRE3, ADGRE5, ADGRF1, ADGRF3, ADGRF4, ADGRF5, ADGRG1, ADGRG3, ADGRG5, ADGRG6, ADGRG7, ADGRL1, ADGRL2, ADGRL3, ADGRL4, ADGRV1, ADH1A, ADH1B, ADH1C, ADH4, ADH5, ADH6, ADH7, ADHFE1, ADI1, ADIPOQ, ADIPOR1, ADIPOR2, ADIRF, ADK, ADM, ADM2, ADM5, ADNP, ADNP2, ADO, ADORA1, ADORA2A, ADORA2B, ADORA3, ADPGK, ADPRH, ADPRHL1, ADPRM, ADPRS, ADRA1A, ADRA1B, ADRA1D, ADRA2A, ADRA2B, ADRA2C, ADRB1, ADRB2, ADRB3, ADRM1, ADSL, ADSS1, ADSS2, ADTRP, AEBP1, AEBP2, AEN, AFAP1, AFAP1L1, AFAP1L2, AFDN, AFF1, AFF3, AFF4, AFG1L, AFG3L2, AFM, AFMID, AFP, AFTPH, AGA, AGAP1, AGAP2, AGAP3, AGAP4, AGAP5, AGAP6, AGAP9, AGBL1, AGBL2, AGBL3, AGBL4, AGBL5, AGER, AGFG1, AGFG2, AGGF1, AGK, AGL, AGMAT, AGMO, AGO1, AGO2, AGO3, AGO4, AGPAT1, AGPAT2, AGPAT3, AGPAT4, AGPS, AGR2, AGR3, AGRP, AGT, AGTPBP1, AHCYL2, AHDC1, AHI1, AHNAK, AHNAK2, AHR, AHRR, AHSA1, AHSG, AHSP, AICDA, AIDA, AIF1, AIF1L, AIFM2, AIFM3, AIG1, AIM2, AIMP1, AIMP2, AIP, AIPL1, AIRE, AJAP1, AJM1, AJUBA, AK1, AK2, AK3, AK4, AK5, AK6, AK7, AK8, AK9, AKAIN1, AKAP1, AKAP10, AKAP11, AKAP12, AKAP13, AKAP3, AKAP5, AKAP6, AKAP7, AKAP8, AKAP8L, AKAP9, AKIP1, AKIRIN1, AKIRIN2, AKNA, AKR1A1, AKR1B1, AKR1B10, AKR1B15, AKR1C2, AKR1C3, AKR1C4, AKR1D1, AKR1E2, AKR7A2, AKR7A3, AKR7L, AKT1, AKT1S1, AKT2, AKT3, AKTIP, ALAS1, ALB, ALCAM, ALDH16A1, ALDH18A1, ALDH1A1, ALDH1A2, ALDH1A3, ALDH1B1, ALDH1L1, ALDH1L2, ALDH2, ALDH3A1, ALDH3A2, ALDH3B1, ALDH3B2, ALDH4A1, ALDH5A1, ALDH6A1, ALDH7A1, ALDH8A1, ALDH9A1, ALDOA, ALDOB, ALDOC, ALG1, ALG10, ALG10B, ALG11, ALG12, ALG14, ALG1L2, ALG2, ALG3, ALG5, ALG6, ALG8, ALG9, ALK, ALKAL1, ALKAL2, ALKBH1, ALKBH2, ALKBH3, ALKBH4, ALKBH5, ALKBH6, ALKBH7, ALKBH8, ALLC, ALMS1, ALOX12, ALOX12B, ALOX15, ALOX15B, ALOX5, ALOX5AP, ALOXE3, ALPG, ALPI, ALPK1, ALPK2, ALPK3, ALPL, ALPP, ALS2, ALS2CL, ALX1, ALX3, ALX4, ALYREF, AMACR, AMBN, AMBP, AMBRA1, AMD1, AMDHD1, AMDHD2, AMER2, AMER3, AMFR, AMH, AMHR2, AMIGO1, AMIGO2, AMIGO3, AMMECR1L, AMN, AMOTL2, AMPD2, AMPD3, AMPH, AMT, AMTN, AMY1A, AMY1B, AMY1C, AMY2A, AMY2B, AMZ1, AMZ2, ANAPC1, ANAPC10, ANAPC11, ANAPC13, ANAPC15, ANAPC16, ANAPC2, ANAPC4, ANAPC5, ANAPC7, ANG, ANGEL1, ANGEL2, ANGPT1, ANGPT4, ANGPTL1, ANGPTL2, ANGPTL3, ANGPTL4, ANGPTL5, ANGPTL6, ANGPTL7, ANGPTL8, ANHX, ANK1, ANK2, ANK3, ANKAR, ANKDD1A, ANKDD1B, ANKEF1, ANKFN1, ANKFY1, ANKH, ANKHD1, ANKIB1, ANKK1, ANKLE1, ANKLE2, ANKMY2, ANKRA2, ANKRD1, ANKRD10, ANKRD11, ANKRD12, ANKRD18A, ANKRD18B, ANKRD2, ANKRD20A1, ANKRD22, ANKRD23, ANKRD24, ANKRD26, ANKRD27, ANKRD28, ANKRD29, ANKRD30B, ANKRD30BL, ANKRD31, ANKRD33, ANKRD33B, ANKRD34A, ANKRD34B, ANKRD34C, ANKRD35, ANKRD36, ANKRD36B, ANKRD36C, ANKRD37, ANKRD40, ANKRD40CL, ANKRD42, ANKRD44, ANKRD45, ANKRD50, ANKRD52, ANKRD53, ANKRD54, ANKRD55, ANKRD6, ANKRD60, ANKRD62, ANKRD65, ANKRD66, ANKRD7, ANKS1A, ANKS1B, ANKS3, ANKS4B, ANKS6, ANKUB1, ANKZF1, ANLN, ANO1, ANO10, ANO2, ANO3, ANO4, ANO5, ANO6, ANO7, ANO8, ANO9, ANP32A, ANP32B, ANP32D, ANP32E, ANPEP, ANTKMT, ANTXR1, ANTXR2, ANTXRL, ANXA1, ANXA10, ANXA11, ANXA13, ANXA2, ANXA2R, ANXA3, ANXA5, ANXA6, ANXA7, ANXA8, ANXA9, AOAH, AOC1, AOC2, AOC3, AP1B1, AP1G1, AP1G2, AP1M1, AP1M2, AP1S1, AP1S3, AP2A1, AP2A2, AP2B1, AP2M1, AP2S1, AP3B1, AP3B2, AP3D1, AP3M1, AP3M2, AP3S1, AP3S2, AP4B1, AP4E1, AP4M1, AP4S1, AP5B1, AP5M1, AP5Z1, APAF1, APBA1, APBA2, APBB1, APBB1IP, APBB2, APBB3, APCDD1, APCDD1L, APEX1, APH1A, APH1B, API5, APIP, APLF, APLNR, APLP1, APLP2, APMAP, APOA1, APOA2, APOA4, APOA5, APOB, APOBEC1, APOBEC2, APOBEC3A, APOBEC3B, APOBEC3C, APOBEC3D, APOBEC3F, APOBEC3G, APOBEC3H, APOBEC4, APOBR, APOC1, APOC3, APOC4, APOD, APOE, APOF, APOH, APOL1, APOL3, APOL4, APOL5, APOL6, APOLD1, APOM, APP, APPL1, APPL2, APRT, AQP1, AQP10, AQP11, AQP12A, AQP12B, AQP2, AQP3, AQP4, AQP5, AQP6, AQP9, AQR, ARAP1, ARAP3, ARCN1, AREG, AREL1, ARF1, ARF3, ARF4, ARF5, LMTK1, MAPDA
Column: 41467_2020_20087_MOESM11_ESM.xlsx-Supplementary_Data_8B-Hart2017_nonessential
Caption: S-LDSC. We determined that the non-coding annotations retained the bulk of the overall signals (**8**)  Supplementary Dataset 8

Genes (623): A1CF, A2M, A2ML1, A3GALT2, A4GALT, A4GNT, AAAS, AADAC, AADACL2, AADACL3, AADACL4, AADAT, AAGAB, AAK1, AAMDC, AAMP, AANAT, AAR2, AARD, AARS1, AARS2, AARSD1, AASDH, AASDHPPT, AASS, AATF, ABAT, ABCA1, ABCA10, ABCA12, ABCA13, ABCA2, ABCA3, ABCA4, ABCA5, ABCA6, ABCA7, ABCA8, ABCA9, ABCB1, ABCB10, ABCB11, ABCB4, ABCB5, ABCB6, ABCB8, ABCB9, ABCC1, ABCC10, ABCC11, ABCC12, ABCC2, ABCC3, ABCC4, ABCC5, ABCC6, ABCC8, ABCC9, ABCD2, ABCD3, ABCD4, ABCE1, ABCF1, ABCF2, ABCF3, ABCG1, ABCG2, ABCG4, ABCG5, ABCG8, ABHD1, ABHD10, ABHD11, ABHD12, ABHD12B, ABHD13, ABHD14A, ABHD14B, ABHD15, ABHD16A, ABHD16B, ABHD17A, ABHD17B, ABHD17C, ABHD18, ABHD2, ABHD3, ABHD4, ABHD5, ABHD6, ABHD8, ABI1, ABI2, ABI3, ABI3BP, ABITRAM, ABL1, ABL2, ABLIM1, ABLIM2, ABLIM3, ABO, ABR, ABRA, ABRACL, ABRAXAS1, ABRAXAS2, ABT1, ABTB1, ABTB2, ACAA1, ACAA2, ACACA, ACACB, ACAD10, ACAD11, ACAD8, ACAD9, ACADL, ACADM, ACADS, ACADSB, ACADVL, ACAN, ACAP1, ACAP2, ACAP3, ACAT1, ACAT2, ACBD3, ACBD4, ACBD5, ACBD6, ACCS, ACCSL, ACD, ACE, ACER1, ACER2, ACER3, ACHE, ACIN1, ACKR1, ACKR2, ACKR3, ACKR4, ACLY, ACMSD, ACO1, ACO2, ACOD1, ACOT1, ACOT12, ACOT13, ACOT2, ACOT4, ACOT6, ACOT7, ACOT8, ACOX1, ACOX2, ACOX3, ACOXL, ACP2, ACP3, ACP4, ACP5, ACP6, ACP7, ACR, ACRBP, ACRV1, ACSBG1, ACSBG2, ACSF2, ACSF3, ACSL1, ACSL3, ACSL5, ACSL6, ACSM1, ACSM2A, ACSM2B, ACSM4, ACSM5, ACSM6, ACSS1, ACSS2, ACSS3, ACTA1, ACTA2, ACTB, ACTBL2, ACTC1, ACTG1, ACTG2, ACTL6A, ACTL6B, ACTL7A, ACTL7B, ACTL8, ACTL9, ACTN1, ACTN2, ACTN3, ACTN4, ACTR1A, ACTR1B, ACTR3, ACTR3B, ACTR3C, ACTR8, ACTRT2, ACTRT3, ACVR1, ACVR1C, ACVR2A, ACVRL1, ACYP1, ACYP2, ADA, ADA2, ADAD1, ADAD2, ADAM10, ADAM11, ADAM12, ADAM15, ADAM18, ADAM19, ADAM2, ADAM20, ADAM21, ADAM22, ADAM29, ADAM30, ADAM32, ADAM33, ADAM7, ADAM8, ADAM9, ADAMDEC1, ADAMTS1, ADAMTS10, ADAMTS12, ADAMTS14, ADAMTS15, ADAMTS16, ADAMTS17, ADAMTS18, ADAMTS19, ADAMTS2, ADAMTS20, ADAMTS3, ADAMTS5, ADAMTS6, ADAMTS7, ADAMTS8, ADAMTS9, ADAMTSL1, ADAMTSL2, ADAMTSL3, ADAMTSL4, ADAMTSL5, ADAP1, ADAP2, ADAR, ADARB1, ADARB2, ADAT1, ADAT2, ADAT3, ADCK1, ADCK2, ADCK5, ADCY1, ADCY10, ADCY2, ADCY4, ADCY5, ADCY6, ADCY7, ADCY8, ADCYAP1, ADCYAP1R1, ADD1, ADD2, ADD3, ADGB, ADGRA1, ADGRA2, ADGRA3, ADGRB1, ADGRB3, ADGRD1, ADGRD2, ADGRE1, ADGRE2, ADGRE3, ADGRE5, ADGRF1, ADGRF3, ADGRF4, ADGRF5, ADGRG1, ADGRG3, ADGRG5, ADGRG6, ADGRG7, ADGRL1, ADGRL2, ADGRL3, ADGRL4, ADGRV1, ADH1A, ADH1B, ADH1C, ADH4, ADH5, ADH6, ADH7, ADHFE1, ADIG, ADIPOQ, ADIPOR1, ADIPOR2, ADIRF, ADK, ADM, ADM2, ADM5, ADNP, ADNP2, ADO, ADORA1, ADORA2B, ADORA3, ADPGK, ADPRH, ADPRHL1, ADPRM, ADPRS, ADRA1A, ADRA1B, ADRA1D, ADRA2A, ADRA2B, ADRA2C, ADRB1, ADRB2, ADRB3, ADRM1, ADSL, ADSS1, ADSS2, ADTRP, AEBP1, AEBP2, AEN, AFAP1, AFAP1L1, AFAP1L2, AFDN, AFF1, AFF3, AFF4, AFG1L, AFG3L2, AFM, AFMID, AFP, AFTPH, AGA, AGAP1, AGAP2, AGAP3, AGAP4, AGAP5, AGAP6, AGAP9, AGBL1, AGBL2, AGBL3, AGBL4, AGBL5, AGER, AGFG1, AGFG2, AGGF1, AGK, AGL, AGMAT, AGMO, AGO1, AGO2, AGO3, AGO4, AGPAT1, AGPAT2, AGPAT3, AGPAT4, AGPAT5, AGPS, AGR2, AGR3, AGRN, AGRP, AGT, AGTPBP1, AGTRAP, AGXT, AGXT2, AHCTF1, AHCY, AHCYL1, AHCYL2, AHDC1, AHI1, AHNAK, AHNAK2, AHR, AHSA1, AHSG, AHSP, AICDA, AIDA, AIF1, AIF1L, AIFM2, AIFM3, AIG1, AIM2, AIMP1, AIMP2, AIP, AIPL1, AIRE, AJAP1, AJM1, AJUBA, AK1, AK2, AK3, AK4, AK5, AK6, AK7, AK8, AK9, AKAIN1, AKAP1, AKAP10, AKAP11, AKAP12, AKAP13, AKAP3, AKAP5, AKAP6, AKAP7, AKAP8, AKAP8L, AKAP9, AKIP1, AKIRIN1, AKIRIN2, AKNA, AKNAD1, AKR1A1, AKR1B1, AKR1B10, AKR1C1, AKR1C2, AKR1C3, AKR1C4, AKR1D1, AKR1E2, AKR7A2, AKR7A3, AKR7L, AKT1, AKT1S1, AKT2, AKT3, AKTIP, ALAS1, ALB, ALCAM, ALDH16A1, ALDH18A1, ALDH1A1, ALDH1A2, ALDH1A3, ALDH1B1, ALDH1L1, ALDH1L2, ALDH2, ALDH3A1, ALDH3A2, ALDH3B1, ALDH3B2, ALDH4A1, ALDH6A1, ALDH7A1, ALDH8A1, ALDH9A1, ALDOA, ALDOB, ALDOC, ALG1, ALG10, ALG10B, ALG11, ALG12, ALG14, ALG1L2, ALG2, ALG3, ALG5, ALG6, ALG8, ALG9, ALK, ALKAL1, ALKAL2, ALKBH1, ALKBH2, ALKBH3, ALKBH4, ALKBH5, ALKBH6, ALKBH7, ALKBH8, ALLC, ALMS1, ALOX12, ALOX12B, ALOX15, ALOX5, ALOX5AP, ALOXE3, ALPG, ALPI, ALPK1, ALPK3, ALPL, ALPP, ALS2, ALS2CL, ALX1, ALX3, ALX4, ALYREF, AMACR, AMBN, AMBP, AMBRA1, AMD1, AMDHD1, AMDHD2, AMER2, AMER3, AMFR, AMH, AMHR2, AMIGO1, AMIGO2, AMIGO3, AMMECR1L, AMN, AMN1, AMOTL1, AMOTL2, AMPD1, AMPD2, AMPD3, AMPH, AMT, AMY1A, AMY1B, AMY1C, AMY2A, AMY2B, AMZ1, AMZ2, ANAPC1, ANAPC10, ANAPC11, ANAPC13, ANAPC15, ANAPC16, ANAPC2, ANAPC4, ANAPC5, ANAPC7, ANGEL2, ANGPT1, ANGPT2, ANGPT4, ANGPTL2, ANGPTL3, ANGPTL4, ANGPTL5, ANGPTL6, ANGPTL7, ANGPTL8, ANHX, ANK1, ANK2, ANK3, ANKAR, ANKDD1A, ANKDD1B, ANKEF1, ANKFN1, ANKH, ANKHD1, ANKIB1, ANKK1, ANKLE1, ANKLE2, ANKMY1, LMTK1, MAPDA
Column: 41467_2020_20087_MOESM11_ESM.xlsx-Supplementary_Data_8B-Hart2017_essential
Caption: S-LDSC. We determined that the non-coding annotations retained the bulk of the overall signals (**8**)  Supplementary Dataset 8

Genes (197): A1BG, A2ML1, A3GALT2, A4GNT, AAAS, AACS, AADAC, AADACL4, AAGAB, AAK1, AAMP, AANAT, AAR2, AARS2, AASDH, AASDHPPT, AATF, ABAT, ABCA1, ABCA12, ABCA13, ABCA4, ABCA5, ABCA6, ABCA7, ABCB1, ABCB4, ABCB5, ABCB6, ABCB8, ABCB9, ABCC1, ABCC3, ABCC5, ABCC6, ABCC8, ABCD3, ABCD4, ABCE1, ABCF1, ABCF2, ABCF3, ABCG1, ABCG2, ABHD1, ABHD10, ABHD12, ABHD12B, ABHD13, ABHD14A, ABHD16A, ABHD16B, ABHD17A, ABHD17B, ABHD17C, ABHD18, ABHD4, ABHD5, ABHD6, ABHD8, ABI1, ABI2, ABI3, ABI3BP, ABITRAM, ABL2, ABLIM1, ABLIM2, ABLIM3, ABR, ABRAXAS1, ABRAXAS2, ABT1, ABTB1, ACAA2, ACAD11, ACAD8, ACAD9, ACADL, ACADM, ACADS, ACADSB, ACADVL, ACAP2, ACAP3, ACAT1, ACAT2, ACBD3, ACBD6, ACBD7, ACCS, ACCSL, ACD, ACER1, ACER2, ACHE, ACIN1, ACKR1, ACKR2, ACKR3, ACKR4, ACLY, ACO1, ACO2, ACOD1, ACOT1, ACOT11, ACOT2, ACOT4, ACOT6, ACOT8, ACOX2, ACOX3, ACOXL, ACP7, ACR, ACRBP, ACRV1, ACSBG1, ACSBG2, ACSL6, ACSM1, ACSM2A, ACSM3, ACSM4, ACSS1, ACSS3, ACTA2, ACTB, ACTBL2, ACTC1, ACTG2, ACTL6A, ACTL6B, ACTL7B, ACTL8, ACTL9, ACTN1, ACTN3, ACTN4, ACTR10, ACTR1A, ACTR1B, ACTR2, ACTR3, ACTR3B, ACTR3C, ACTR5, ACTR6, ACTR8, ACTRT2, ACTRT3, ACVR1B, ACVR1C, ACVR2A, ACVRL1, ACY3, ACYP2, ADAD1, ADAD2, ADAM11, ADAM15, ADAM17, ADAM18, ADAM19, ADAM2, ADAM20, ADAM22, ADAM28, ADAM29, ADAM30, ADAM33, ADAM7, ADAM8, ADAM9, ADAMDEC1, ADAMTS1, ADAMTS10, ADAMTS12, ADAMTS14, ADAMTS16, ADAMTS17, ADAMTS18, ADAMTS19, ADAMTS2, ADAMTS20, ADAMTS3, ADAMTS4, ADAMTS7, ADAMTS8, ADAMTS9, ADAMTSL2, ADAMTSL4, ADAMTSL5, ADAP2, LMTK1, MAPDA
Column: 41467_2020_20087_MOESM11_ESM.xlsx-Supplementary_Data_8B-ClinGen
Caption: S-LDSC. We determined that the non-coding annotations retained the bulk of the overall signals (**8**)  Supplementary Dataset 8

Genes (706): A1BG, A1CF, A2M, A2ML1, A3GALT2, A4GALT, A4GNT, AAAS, AACS, AADAC, AADACL2, AADACL3, AADACL4, AADAT, AAGAB, AAK1, AAMDC, AAMP, AANAT, AAR2, AARD, AARS1, AARS2, AASDH, AASS, AATF, ABAT, ABCA1, ABCA10, ABCA12, ABCA13, ABCA2, ABCA3, ABCA4, ABCA5, ABCA6, ABCA7, ABCA8, ABCA9, ABCB1, ABCB10, ABCB11, ABCB4, ABCB5, ABCB6, ABCB8, ABCB9, ABCC1, ABCC11, ABCC12, ABCC3, ABCC4, ABCC5, ABCC6, ABCC8, ABCC9, ABCD2, ABCD3, ABCD4, ABCE1, ABCF1, ABCF2, ABCF3, ABCG1, ABCG2, ABCG4, ABCG5, ABCG8, ABHD1, ABHD10, ABHD11, ABHD12, ABHD12B, ABHD13, ABHD14A, ABHD14B, ABHD15, ABHD16A, ABHD16B, ABHD17A, ABHD17B, ABHD17C, ABHD18, ABHD2, ABHD3, ABHD5, ABHD6, ABHD8, ABI2, ABI3, ABI3BP, ABITRAM, ABL1, ABL2, ABLIM1, ABLIM2, ABLIM3, ABO, ABR, ABRA, ABRACL, ABRAXAS1, ABRAXAS2, ABT1, ABTB1, ABTB2, ACAA1, ACAA2, ACACA, ACACB, ACAD10, ACAD11, ACAD8, ACAD9, ACADL, ACADM, ACADS, ACADSB, ACADVL, ACAN, ACAP1, ACAP2, ACAP3, ACAT1, ACAT2, ACBD3, ACBD4, ACBD5, ACBD6, ACBD7, ACCS, ACCSL, ACD, ACE, ACER1, ACER3, ACHE, ACIN1, ACKR1, ACKR2, ACKR3, ACKR4, ACMSD, ACO1, ACO2, ACOD1, ACOT1, ACOT11, ACOT12, ACOT13, ACOT2, ACOT4, ACOT6, ACOT7, ACOT8, ACOX1, ACOX2, ACP1, ACP2, ACP3, ACP4, ACP5, ACP6, ACP7, ACR, ACRBP, ACRV1, ACSBG1, ACSBG2, ACSF2, ACSF3, ACSL1, ACSL5, ACSL6, ACSM1, ACSM2A, ACSM2B, ACSM3, ACSM5, ACSM6, ACSS1, ACSS2, ACSS3, ACTA1, ACTA2, ACTB, ACTBL2, ACTC1, ACTG2, ACTL6A, ACTL6B, ACTL7A, ACTL7B, ACTL8, ACTL9, ACTN1, ACTN2, ACTN3, ACTN4, ACTR10, ACTR1A, ACTR1B, ACTR2, ACTR3, ACTR3B, ACTR5, ACTR6, ACTR8, ACTRT2, ACTRT3, ACVR1, ACVR1B, ACVR1C, ACVR2A, ACVR2B, ACVRL1, ACY1, ACY3, ACYP1, ACYP2, ADA2, ADAD1, ADAD2, ADAM10, ADAM11, ADAM12, ADAM15, ADAM17, ADAM18, ADAM19, ADAM2, ADAM21, ADAM22, ADAM23, ADAM28, ADAM32, ADAM33, ADAM7, ADAM8, ADAM9, ADAMDEC1, ADAMTS1, ADAMTS10, ADAMTS12, ADAMTS13, ADAMTS14, ADAMTS15, ADAMTS16, ADAMTS17, ADAMTS18, ADAMTS19, ADAMTS2, ADAMTS20, ADAMTS3, ADAMTS4, ADAMTS5, ADAMTS6, ADAMTS7, ADAMTS8, ADAMTS9, ADAMTSL1, ADAMTSL2, ADAMTSL3, ADAMTSL4, ADAMTSL5, ADAP1, ADAP2, ADAR, ADARB1, ADARB2, ADCK2, ADCK5, ADCY1, ADCY10, ADCY2, ADCY3, ADCY4, ADCY5, ADCY6, ADCY7, ADCY8, ADCY9, ADCYAP1, ADCYAP1R1, ADD1, ADD2, ADD3, ADGB, ADGRA1, ADGRA2, ADGRA3, ADGRB1, ADGRB2, ADGRB3, ADGRD1, ADGRD2, ADGRE1, ADGRE2, ADGRE3, ADGRE5, ADGRF1, ADGRF3, ADGRF4, ADGRF5, ADGRG1, ADGRG3, ADGRG5, ADGRG6, ADGRL1, ADGRL2, ADGRL3, ADGRL4, ADGRV1, ADH1A, ADH1B, ADH1C, ADH4, ADH5, ADH6, ADH7, ADHFE1, ADI1, ADIG, ADIPOQ, ADIPOR1, ADIPOR2, ADIRF, ADK, ADM, ADM2, ADM5, ADNP, ADNP2, ADO, ADORA1, ADORA2A, ADORA2B, ADORA3, ADPGK, ADPRH, ADPRHL1, ADPRM, ADPRS, ADRA1A, ADRA1B, ADRA1D, ADRA2A, ADRA2B, ADRA2C, ADRB1, ADRB2, ADRB3, ADRM1, ADSL, ADSS1, ADSS2, ADTRP, AEBP1, AEBP2, AEN, AFAP1, AFAP1L1, AFAP1L2, AFDN, AFF1, AFF3, AFF4, AFG1L, AFG3L2, AFM, AFMID, AFP, AFTPH, AGA, AGAP1, AGAP2, AGAP3, AGAP4, AGAP5, AGAP6, AGAP9, AGBL1, AGBL2, AGBL3, AGBL4, AGBL5, AGER, AGFG1, AGFG2, AGGF1, AGK, AGL, AGMAT, AGMO, AGO1, AGO2, AGO3, AGO4, AGPAT1, AGPAT2, AGPAT3, AGPAT4, AGPAT5, AGPS, AGR2, AGR3, AGRN, AGRP, AGT, AGTPBP1, AGTR1, AGTRAP, AGXT, AGXT2, AHCTF1, AHCY, AHCYL1, AHCYL2, AHDC1, AHI1, AHNAK2, AHR, AHRR, AHSA1, AHSG, AHSP, AICDA, AIDA, AIF1, AIF1L, AIFM2, AIFM3, AIG1, AIM2, AIMP1, AIMP2, AIP, AIPL1, AIRE, AJAP1, AJM1, AJUBA, AK1, AK2, AK3, AK4, AK5, AK6, AK7, AK8, AK9, AKAIN1, AKAP1, AKAP10, AKAP11, AKAP12, AKAP13, AKAP3, AKAP5, AKAP6, AKAP7, AKAP8, AKAP8L, AKAP9, AKIP1, AKIRIN1, AKIRIN2, AKNA, AKNAD1, AKR1A1, AKR1B1, AKR1B10, AKR1B15, AKR1C1, AKR1C2, AKR1C4, AKR1D1, AKR1E2, AKR7A2, AKR7A3, AKR7L, AKT1, AKT1S1, AKT2, AKT3, AKTIP, ALAD, ALAS1, ALB, ALCAM, ALDH16A1, ALDH18A1, ALDH1A1, ALDH1A2, ALDH1A3, ALDH1B1, ALDH1L1, ALDH1L2, ALDH2, ALDH3A1, ALDH3A2, ALDH3B1, ALDH3B2, ALDH4A1, ALDH5A1, ALDH6A1, ALDH7A1, ALDH8A1, ALDH9A1, ALDOA, ALDOB, ALDOC, ALG1, ALG10, ALG10B, ALG11, ALG12, ALG14, ALG1L2, ALG2, ALG3, ALG5, ALG6, ALG8, ALG9, ALK, ALKAL1, ALKAL2, ALKBH1, ALKBH2, ALKBH3, ALKBH4, ALKBH5, ALKBH6, ALKBH7, ALKBH8, ALLC, ALMS1, ALOX12, ALOX12B, ALOX15, ALOX15B, ALOX5, ALOX5AP, ALOXE3, ALPG, ALPI, ALPK1, ALPK2, ALPK3, ALPL, ALPP, ALS2, ALS2CL, ALX1, ALX3, ALX4, ALYREF, AMACR, AMBN, AMBP, AMBRA1, AMD1, AMDHD1, AMDHD2, AMER2, AMER3, AMFR, AMH, AMHR2, AMIGO1, AMIGO2, AMIGO3, AMMECR1L, AMN, AMN1, AMOTL1, AMOTL2, AMPD1, AMPD2, AMPD3, AMPH, AMT, AMTN, AMY1A, AMY1B, AMY1C, AMY2A, AMY2B, AMZ1, AMZ2, ANAPC1, ANAPC10, ANAPC11, ANAPC13, ANAPC15, ANAPC16, ANAPC2, ANAPC4, ANAPC5, ANAPC7, ANG, ANGEL1, ANGEL2, ANGPT2, ANGPT4, ANGPTL1, ANGPTL2, ANGPTL3, ANGPTL5, ANGPTL7, ANGPTL8, ANK1, ANK2, ANK3, ANKAR, ANKDD1A, ANKDD1B, ANKEF1, ANKFN1, ANKFY1, ANKH, ANKHD1, ANKIB1, ANKK1, ANKLE1, ANKLE2, ANKMY1, ANKMY2, ANKRA2, ANKRD1, ANKRD10, ANKRD11, ANKRD12, ANKRD13A, ANKRD13B, ANKRD13C, ANKRD13D, ANKRD16, ANKRD17, ANKRD18A, ANKRD18B, ANKRD2, ANKRD20A1, ANKRD22, ANKRD23, ANKRD24, ANKRD26, ANKRD27, ANKRD28, ANKRD29, ANKRD30A, ANKRD30B, ANKRD30BL, ANKRD31, ANKRD33, ANKRD33B, ANKRD34A, ANKRD34B, ANKRD34C, ANKRD35, ANKRD36, ANKRD36B, ANKRD36C, ANKRD37, ANKRD39, ANKRD40, ANKRD40CL, ANKRD42, ANKRD44, ANKRD45, ANKRD46, ANKRD49, ANKRD50, ANKRD52, ANKRD53, ANKRD54, ANKRD55, ANKRD6, ANKRD60, ANKRD61, ANKRD62, ANKRD63, ANKRD65, ANKRD66, ANKRD7, ANKRD9, ANKS1A, ANKS1B, ANKS3, ANKS4B, ANKS6, ANKUB1, ANKZF1, ANLN, ANO1, ANO10, ANO2, ANO3, ANO4, ANO5, ANO6, ANO7, ANO8, LMTK1, MAPDA
Column: 41467_2020_20087_MOESM11_ESM.xlsx-Supplementary_Data_8B-GPCRs_UniProt_Guide
Caption: S-LDSC. We determined that the non-coding annotations retained the bulk of the overall signals (**8**)  Supplementary Dataset 8

Paper: PMC7721881 (part 5 of 81)
